Gene lists read by software from the paper's tables and supplementary files (Rummagene). Names were converted to human gene symbols, whatever the organism studied; row order is not kept.

Genes (5): HNF4A, GSK3B, TBP, AXIN1, AXIN2
Column: v1.xml-TABLE_1-Genes

Paper: PMC13655650
